Paper: PMC13673288
Gene lists read by software from the paper's tables and supplementary files (Rummagene). Names were converted to human gene symbols, whatever the organism studied; row order is not kept.

Column: v1.xml-TABLE_2-Symbol
Genes (13): ADAM20 BGN HERC5 IFIH1 IL33R ITGA11 PLS3 PRSS35 SAPCD2 STAT2 SVEP1 TCEA3 WWTR1

Column: v1.xml-TABLE_2-Symbol_1
Genes (12): ADGRG6 ALS2 CASP4 CHRNA2 CXADR GPC6 HERC6 IL26 IL33 PDGFB STMN4 ZBED3

Column: v1.xml-TABLE_3-Symbol
Genes (12): ANGPTL4 CD109 CHST7 DYNLT4 EREG NUAK1 OTUD7B RND1 SH3RF3 SLAMF1 SMOC2 TSPAN12

Column: v1.xml-TABLE_3-Symbol_1
Genes (12): CDPF1 CIMIP4 IL1R2 KANK2 KIF3C LGI3 MAP3K9 MME PHLDB1 PLVAP SSBP2 WDR53

Column: v1.xml-TABLE_4-Symbol
Genes (13): ALPK1 DMRT2 EFCAB6 ELF5 ELMOD1 GALNT14 GSTM3 MLF1 MSH4 PJVK PRMT5 SARDH SH2D5

Column: v1.xml-TABLE_4-Symbol_1
Genes (12): CCDC18 CNOT12 HBEGF HSF2 KRT79 MAP3K9 NANS OLIG2 SLC34A2 SULT4A1 TCF3 TM4SF18
